Gene lists read by software from the paper's tables and supplementary files (Rummagene). Names were converted to human gene symbols, whatever the organism studied; row order is not kept.

Genes (5): FLT1, KIT, FLT3, PDGFRA, PDGFRB
Column: cancers-12-03423.nxml--Entrez_Gene_Symbol
Caption: demonstrated high inhibitory activity against 33 out of the 468 analyzed bio-targets (Figure 3, **Table 2**)  Primary screening results 1 of KINOMEScan assay for compound 1, at 10 μM, for the most inhibited TKRsPDGFRAPDGFRBFLT1FLT3KIT

Paper: PMC7698965
